Paper: PMC12819156
Source: Rummagene, which extracts columns of genes from supplementary tables. Genes are given as human symbols even where the study used another organism, and not in the table's order.

Column: 41594_2025_1685_MOESM5_ESM.xlsx-SAINTExpress-PreyGene
Genes (400): KRT16, BAZ1B, NPEPL1, FSCN1, YWHAE, VDAC1, KRT73, ERH, RBM3, KCTD5, KRT8, CD2BP2, ELAVL1, DHX38, GGCT, TAF15, SPIN1, EEF1B2, SLC25A1, ATP1A1, TRA2A, SUPT16H, MSN, HP1BP3, SHMT2, SF3B5, TMED9, RPN2, HSPA4, CMBL, NOP58, CAPZA1, CALML5, XRN2, LCE2B, MVP, PRPF19, RBBP4, DDX18, CAMSAP3, NOP56, PSMA1, GOT2, HMGN5, MTA2, S100A8, SNRPD1, GLUL, CASP14, MAGOHB, EMG1, ATP5F1A, TUFM, CKAP4, CCT2, PSMB5, PKP2, MFAP1, PCBP1, LDHA, FIP1L1, RBM8A, KLK6, NUMA1, VCL, KIF14, TOP1, S100A14, XRCC6, AHCY, SNRNP200, CSTA, CCT6A, LMNB2, CPT1A, RBM10, ACTB, SNRPD3, DHX9, CAT, AVIL, PLEC, JUP, RPL13, PLOD1, ANXA2, SNU13, TOMM70, CHMP4B, HDX, KRT23, KLK5, PYM1, SBSN, RPL12, CIRBP, HMGA2, PPIF, PDLIM7, SNRPD2, ALAD, TUBB, H1-5, PA2G4, SEC61B, SNRPF, FAHD1, STK38, H4C1, HRNR, EIF3CL, DSC1, XRCC5, MARCKSL1, TFAM, SND1, MISP, TPR, CST3, PDLIM1, AZGP1, SFN, PRKDC, POLD3, RPS4X, EXOSC7, SUPV3L1, PRPF31, WDR77, SSRP1, PABPN1, RPN1, AHCTF1, U2AF2, KRT5, HMGA1, HNRNPK, PTGES, PHIP, TPI1, MDH2, CEBPB, SRSF10, PRDX2, PRMT5, PCDHA2, IDH2, HNRNPF, DTD1, KPRP, GRHL2, ACOT13, SRRT, ANP32B, EIF2S2, XPNPEP3, POF1B, EIF2S1, TACSTD2, HNRNPR, CMAS, ILF3, KRT17, IBA57, LORICRIN, LAMP1, TAGLN2, NCOA5, MYH9, HNRNPH3, TARS1, HSPA5, RUVBL2, RRP1B, SF1, LGALS7, COXFA4, ACTR2, PPP1CB, EHD4, CA3, CHTOP, CDC5L, YBX1, ALYREF, DCD, SPTAN1, ALB, KRT77, TGM1, ETFB, PAWR, S100A7, CBX3, KRT80, KRT71, HSPA8, SERPINA12, NUP153, PSMB2, PSMA3, PSMB4, SEMG1, RBM14, NOP14, CNOT9, CCT8, TOP2A, SERPINB12, FEN1, TRA2B, SF3B3, TIMM8A, U2AF1, PRPF8, PCDHB4, EEF1G, EFTUD2, SART1, YWHAG, U2SURP, AHNAK, FLNB, RAB10, HIBADH, DBN1, NACC1, FKBP3, KRT15, ANXA1, YWHAB, MAGOH, PTPRN, KPLCE, TRIM28, NCBP3, KRT78, KRT9, BCLAF1, RBX1, MRTO4, SMCHD1, DSC3, SPTBN1, SPRR2E, NOP2, SPINDOC, ACTN4, BAIAP2L1, SEC22B, CCT4, CCDC124, H1-4, KRT32, LRRC59, SF3B1, RPS8, KRT2, CCDC50, THRAP3, SLC7A5, SPRR1B, ATAD3B, HNRNPUL2, NUCKS1, FLNA, HMGN1, MANF, RANBP2, ABHD10, HMGB1, LGALS1, PRDX6, PPIA, DSG1, EXOSC6, STAU1, RIOX1, PSIP1, KRT6B, NUP37, CALML3, HMGB2, RPL11, RPS19BP1, NUP205, IGFBP7, ECM1, LETM1, CTTN, KRT18, LY6D, FLG, RRBP1, ACADVL, SPIN4, H1-0, H1-10, PSMB6, PHF5A, RPL7A, SLC25A5, SDF2L1, CBX5, H1-2, CENPB, GATAD2A, SFPQ, ACTL6A, MBOAT7, CMC1, MUC19, S100P, PIP, MAP1B, SNRNP70, PDIA3, CNBP, ECI1, TPM4, TFAP4, YLPM1, SNRPA, IL36G, FLG2, AMY1B, PKP1, DPP7, IGF2BP3, DKC1, DR1, PRPF6, SUB1, STK38L, DHX15, SLC2A1, SF3A3, KRT85, FARSA, BASP1, MRPL46, ORC4, SF3B4, PNPT1, WDR5, S100A16, DSP, FABP5, KRT14, CCT7, UQCRC1, FABP4, SF3A1, CAVIN1, DLST, TF, MARCKS, SRP9, AKR1B1, DDX23, RPLP2, NR0B1, RCC2, ZFR, TOMM20, HTATSF1, HSP90AA1, YBX3, PURB, KRT4, EIF2S3, MRRF, PSMA7, NCCRP1, CALM1, GANAB, CES1, MRGBP, JUND, PDS5A, RPS18, KRT1, RRP9, KLK7, EIF1AX, SMC3, HDAC1, MRPS21, SNRNP40, SNRPE, KRT79, HDGF, HNRNPL, ARPC1B, S100A9, SPIN3, TXN, SLAIN2, LCN1, DDX21
